Paper: PMC12643770
Gene lists read by software from the paper's tables and supplementary files (Rummagene). Names were converted to human gene symbols, whatever the organism studied; row order is not kept.

Column: medi-104-e46014-s001.xls-Table_S1-Table_S1_Genes_significantly_upregulated_and_downregulated_in_ischemic_stroke_IS
Genes (584): AARS2 ABCB8 ABCB9 ACACB ACTN2 ADCY3 ADCY4 AHCTF1 AHR AIM2 AK3 AK9 ANKIB1 ANKRD11 ANKRD28 ANKRD9 ANXA1 ANXA9 AOC2 AP4M1 APOBEC3C ARHGEF12 ARHGEF9 ARL15 ARL4A ATAD5 ATF3 ATP5F1E ATP8B3 AURKA B2M B3GALT4 BAK1 BANF1 BARD1 BBOF1 BCDIN3D BCL11A BCLAF1 BCLAF3 BEGAIN BEND2 BICRA BIRC2 BLM BLOC1S1 BMP8B BORCS7 BPGM BRWD3 BTG2 BTN3A2 BTNL3 C16orf46 C17orf75 C1GALT1C1 C9orf72 C9orf78 CA2 CAPN7 CC2D2A CCDC112 CCDC125 CCDC142 CCDC15 CCDC22 CCDC71 CCNA2 CCNL1 CD109 CD2BP2 CD55 CD69 CD83 CDKL3 CDKN1A CELSR2 CEMIP2 CENPK CEP126 CEP128 CEP164 CEPT1 CGN CGRRF1 CLCN5 CLDN15 CLEC4C CLEC4E CLK3 CMC2 CMKLR1 CNPPD1 COA3 COPA COPG1 COPG2 COQ8B CRAT CRIM1 CSGALNACT2 CTDSPL CTSG CTSL CWC27 CXCL5 CYBA CYBB CYP4F2 DARS1 DDIT4 DDX51 DENND6B DHFR2 DIP2C DMAC2L DMTN DMWD DNAAF10 DNAJC17 DNASE1L3 DOP1B DPEP3 DPY19L3 DRAP1 DRC9 DSN1 DTWD1 DTWD2 DUSP18 DUSP2 DYNLT2 EDA EFHD1 EFNA4 EFNA5 EGR1 EIF1B EIF2AK1 EIF3C EIF5A ELAC1 ELK3 ELP5 EMC1 EMC3 ENPP3 EP300 EPB41L5 EPOR ERLIN2 EXOC6B F13A1 FAABTP FABP5 FAM174A FAS FAXDC2 FBXL16 FBXO22 FDXR FHDC1 FKBP1B FMO4 FOS FOXO3 FOXRED1 FTH1 FTL FUT4 G0S2 GABARAPL1 GADD45A GADD45B GATA1 GCNT7 GGTA1 GIPC1 GIT1 GLDN GLG1 GLI4 GNAO1 GNGT2 GOLGA8A GPM6B GPR82 GPRC5D GSTA1 GUK1 GYPC HARBI1 HDAC4 HDGFL3 HEMK2 HINT1 HIP1 HJURP HLA-A HLA-B HOXA1 HOXC4 HUWE1 ICAM4 ID2 IER3 IER5 IFI27L1 IFI35 IFRD1 IFT27 IFT52 IGH IGHMBP2 IKZF4 IL10RB IL17RB IL1R2 IL1RAP IL2RA INPP5F INVS IRF9 IRS2 IRS4 ISCA1 JCHAIN JMJD1C JUN JUNB JUND KANSL1L KAT2B KAT7 KATNBL1 KCNS1 KDSR KIAA1958 KLC3 KLF10 KLF4 KMO KREMEN1 LDHB LINGO3 LMAN2 LMNA LRBA LRG1 LRP8 LRRC37A2 LSM2 M6PR MADCAM1 MAGOHB MALT1 MAMLD1 MAP3K14 MAP4K5 MARK3 MBLAC1 MBNL3 MCUR1 METAP1D METTL8 MGAT4B MINDY2 MIS18A MOB3B MPDU1 MPP7 MPV17L MRPL27 MRPL44 MRPS12 MRPS14 MRPS16 MSANTD3 MSL3 MT-ATP6 MT-CO2 MT-ND4 MTDH MTHFR MTMR6 MTRES1 MTRFR MUC8 MVB12B MXD1 MXI1 MYOZ3 MZB1 NAB1 NANP NCAM1 NCK2 NDUFAF1 NDUFB7 NDUFS7 NENF NFIX NFKBIZ NKX3-1 NLGN2 NLRP7 NMNAT1 NMUR1 NNT NPM1 NR1H3 NR4A2 NRDE2 NSD1 NSDHL NTN5 NTNG2 NUMB OAS1 ODC1 ORC6 OSM OTUB2 OTUD1 OTUD4 OXER1 PACS2 PAFAH2 PANX2 PAQR6 PATL1 PCDH1 PCGF5 PCNP PDIA4 PEX12 PHLPP2 PLA2G12A PLAC8 PLPBP PNMA1 POC1B PPM1A PPP1R15A PPP1R3E PPP2R5B PPP4C PPP4R2 PRDX1 PRIMPOL PRL PRMT6 PRNP PRSS33 PSMB10 PSMB2 PTCD2 PTGS2 PTMA PTPN12 PUS10 PUS7 RAB3IL1 RAB6B RAB8A RABAC1 RAD51AP1 RAD51B RBBP5 RBM33 RDH16 REM2 RGCC RGS1 RILP RILPL1 RIMS3 RNF11 RNF8 RPL10L RPL11 RPL18 RPL23A RPL27 RPL3 RPL30 RPL31 RPL35 RPL37 RPL39L RPL7 RPL9 RPLP1 RPN1 RPS10 RPS12 RPS15 RPS27 RPS28 RPS3 RPS4X RPS6 RSPH3 RSU1 RUNDC3A RYR1 SAMD8 SANBR SARAF SCMH1 SENP8 SERPINH1 SFN SFTPB SH3BP5L SIAH2 SIGLEC6 SLC16A10 SLC25A25 SLC25A42 SLC2A11 SLC35F2 SLC39A5 SLC60A2 SLC6A19 SLC6A8 SLC8A3 SLC9D1 SLK SLX4IP SMAD5 SMG8 SMIM10L1 SMIM24 SMIM3 SMPDL3B SMUG1 SNRNP40 SOCS3 SPATA32 SPDYE2 SPIDR SPIRE1 SPMIP5 SPRYD4 SRFBP1 SRSF8 SSBP2 STAP2 STEEP1 STIP1 STT3A STX2 SUB1 SUSD4 SV2A SVIP SYCE1L SYK SYN1 SYNCRIP TAB2 TAF1A TAF5L TAL1 TAP2 TASL TBC1D25 TBL1X TC2N TCEAL3 TCF4 TCOF1 TEFM TENT5C TFDP1 TGFB3 THNSL2 THRSP TLR3 TLR9 TM9SF1 TM9SF4 TMA7 TMCO1 TMCO6 TMEM120A TMEM161B TMEM229B TMEM63C TMSB10 TMSB4X TMTC4 TNF TNFRSF17 TNFSF14 TNK1 TOB1 TRAPPC10 TRAPPC5 TREM1 TRIM14 TRIM15 TRIP6 TRMT11 TRMT1L TSC22D1 TSPAN33 TSPYL4 TTC28 TTC32 TUBA4B TZMP1 UBE2E3 UBE3D UBQLNL UNC13B UQCR10 UQCRB USF3 USO1 USP12 USP37 USP40 VASN VCF1 VEPH1 VMP1 VTI1A VWA3A VWA8 WDR76 WNT10B YBX3 YIF1A YOD1 YPEL5 ZBTB25 ZBTB26 ZC3H10 ZDHHC11 ZDHHC23 ZDHHC9 ZEB2 ZFAND3 ZFP3 ZFP36 ZKSCAN7 ZNF197 ZNF200 ZNF222 ZNF234 ZNF236 ZNF302 ZNF304 ZNF354B ZNF397 ZNF414 ZNF416 ZNF445 ZNF469 ZNF493 ZNF548 ZNF551 ZNF552 ZNF562 ZNF57 ZNF606 ZNF665 ZNF677 ZNF687 ZNF689 ZNF701 ZNF709 ZNF763 ZNF765 ZNF780A ZNF786 ZNF789 ZNF793 ZNF814 ZNF823 ZNF862 ZNF879
